Gene lists read by software from the paper's tables and supplementary files (Rummagene). Names were converted to human gene symbols, whatever the organism studied; row order is not kept.

Genes (10): ACTA1, CASP3, CDC25A, CPEB1, GRB2, IGF1R, IRS2, NGF, SDC2, YWHAB
Column: genes-07-00026.nxml--Genes
Caption: genes were selected for expression analysis in six carcinoma and matched adjacent normal tissues (**Table 3**)  qRT-PCR validation of 10 genes with 6 pairs of endometrial carcinoma tissues and matched adjacent normal endometriumCDC25AIGF1RCPEB1GRB2ACTA1IRS2CASP3NGFYWHABSDC2

Paper: PMC4929425
